Paper: PMC7396661 (part 2 of 2)
Gene lists read by software from the paper's tables and supplementary files (Rummagene). Names were converted to human gene symbols, whatever the organism studied; row order is not kept.

Column: Table_1.XLS-Roessler_liver_2-Gene_symbol
Caption: Roessler liver, Roessler liver 2, and Wurmbach liver, respectively (Figures 1A–D, Table 1, and **Supplementary Tables S1**)  The DEGs identified in each dataset  Click here for additional data file
Genes (1034): AASS, ABAT, ABCA6, ABCA8, ABCB4, ABCC4, ABCC6, ABCG2, ABCG5, ABHD2, ABHD6, ACAA1, ACAA2, ACACA, ACACB, ACADL, ACADS, ACADSB, ACADVL, ACBD3, ACBD4, ACLY, ACOX2, ACP1, ACSL1, ACSL3, ACSL4, ACSL5, ACSM3, ACSM5, ACTL6A, ACY1, ADAM9, ADAMTSL2, ADAMTSL3, ADCY1, ADGRA3, ADGRG6, ADH1A, ADH1B, ADH6, ADI1, ADIRF, ADNP, ADRA1A, ADSL, ADSS2, AFM, AFP, AGFG1, AGL, AGO2, AGXT, AIDA, AKR1B10, AKR1C3, AKR1C4, AKR1D1, AKR7A3, ALAS1, ALB, ALDH1B1, ALDH1L1, ALDH2, ALDH4A1, ALDH5A1, ALDH6A1, ALDH8A1, ALDOA, ALDOB, AMACR, ANGPTL3, ANGPTL4, ANK3, ANO1, ANP32E, ANXA10, ANXA2, AOX1, APCS, APOA1, APOC3, APOC4, APOF, AQP3, AQP9, AR, ARG1, ARMC1, ASGR1, ASL, ASNS, ASPA, ASPH, ASPM, ASPN, ASS1, ATAD2, ATF5, ATIC, ATP1B3, ATP6V1C1, AURKA, AUTS2, AZGP1, AZIN1, BAAT, BAG2, BBOX1, BCHE, BCKDHB, BDH1, BDH2, BGN, BHMT, BHMT2, BIRC5, BLVRA, BOP1, BTBD3, BTG3, BUB1B, BUB3, C1QTNF1, C1R, C1RL, C1S, C4BPA, C5orf22, C6, C7, C8A, C8B, C8orf33, C9, CA12, CA2, CA5A, CACYBP, CAMSAP2, CANT1, CANX, CAP2, CAPG, CAPN3, CAT, CBR4, CBS, CBX1, CCL16, CCL19, CCL20, CCL21, CCN1, CCNA2, CCNB1, CCNB2, CCNE2, CCT2, CCT3, CCT5, CCT6A, CD14, CD163, CD1D, CD302, CD4, CD5L, CD81, CDA, CDC123, CDC14B, CDC20, CDC23, CDC37L1, CDC7, CDHR2, CDHR5, CDK1, CDK4, CDK7, CDKN2A, CDKN2C, CDKN3, CDO1, CENPA, CENPF, CENPU, CES1, CES2, CETP, CFHR4, CFI, CFP, CFTR, CHD1L, CHD7, CHRD, CHST4, CIDEB, CKAP2, CKAP4, CKAP5, CKLF, CKS1B, CKS2, CLEC1B, CLEC4M, CLGN, CLIC1, CLN3, CLU, CNIH4, CNPY2, COBLL1, COCH, COG2, COG5, COL15A1, COL1A2, COL2A1, COL4A1, COL4A2, COL5A2, COL6A1, COL6A2, COLEC11, COMT, CP, CPD, CPEB3, CPN1, CPN2, CPS1, CPSF6, CPT2, CRHBP, CRISPLD2, CRYL1, CSAD, CSE1L, CSTB, CTH, CTSA, CTSO, CUX2, CXCL12, CXCL14, CXCL2, CYFIP2, CYP1A1, CYP1A2, CYP26A1, CYP2A6, CYP2B6, CYP2C18, CYP2C19, CYP2C8, CYP2C9, CYP2D6, CYP2E1, CYP2J2, CYP39A1, CYP3A4, CYP3A43, CYP3A5, CYP3A7, CYP4A11, CYP4F12, CYP4F2, CYP4F3, DAO, DAP3, DBF4, DCN, DCXR, DDX39A, DEFB1, DEK, DESI2, DHODH, DHRS1, DHTKD1, DIO1, DKC1, DKK1, DLG5, DLGAP5, DLK1, DMD, DNAJC12, DNAJC2, DNAJC6, DNAJC9, DNASE1L3, DNMT1, DPT, DPYS, DR1, DTL, DTYMK, DUSP1, DUSP12, DUSP6, E2F3, ECHDC2, ECHDC3, ECHS1, ECM1, ECM2, ECT2, EDNRB, EEF1E1, EFHD1, EGR1, EHHADH, EIF5, ELOC, ELOVL2, EMC2, ENAH, ENO1, ENO3, ENPEP, ENPP2, ENPP4, ENTPD5, EPB41L4B, EPHX2, EPRS1, ESR1, ETFDH, ETNPPL, ETS2, EXPH5, EZH2, F11, F12, F9, FABP1, FADS1, FAH, FAHD2A, FAM13A, FAM149A, FAM50A, FANCI, FAXDC2, FBL, FBLN5, FBP1, FCGR2B, FCN2, FCN3, FDPS, FEN1, FETUB, FGA, FGB, FGFR2, FKBP11, FMO2, FMO3, FMO4, FOLH1, FOS, FOSB, FOXM1, FOXO1, FST, FTCD, FXYD1, FYN, G0S2, G6PC1, G6PD, GABARAPL1, GABRE, GADD45A, GADD45B, GBA3, GBP2, GCDH, GCGR, GCH1, GCKR, GGPS1, GGT5, GHR, GINS1, GJA1, GK, GLRX3, GLS, GLS2, GLYAT, GM2A, GMFB, GMNN, GMPS, GNE, GNMT, GNPAT, GNS, GOLM1, GOLPH3L, GOLT1B, GOT2, GPC3, GPD1, GPLD1, GPM6A, GRAMD1C, GREM2, GRHPR, GSTA1, GSTA4, GSTM2, GSTZ1, GTPBP4, GYG1, GYS2, H2AX, H2AZ1, H2AZ2, HAAO, HABP2, HADH, HAGH, HAL, HAMP, HAO1, HAO2, HAT1, HBA1, HBA2, HBB, HDAC6, HEATR1, HELLS, HEY1, HGD, HGF, HGFAC, HIC2, HJURP, HLA-C, HLF, HLTF, HMGA1, HMGB2, HMGCL, HMGCS2, HMGN4, HMMR, HNRNPR, HOMER1, HP, HPD, HPGD, HPR, HPX, HRG, HS2ST1, HSD11B1, HSD17B2, HSD17B6, HSP90AB1, HSPA13, HSPA14, HSPA4, HSPH1, HYAL1, ID1, ID2, ID4, IDI1, IER2, IFITM1, IGF1, IGF2BP2, IGF2BP3, IGFALS, IGFBP1, IGFBP3, IGFBP4, IGL, IGSF3, IL1RAP, ILF2, ILF3, IMPDH2, INAVA, INTS7, INTS8, IRAK1, IRF8, ISG20L2, ITGA6, ITGB1BP1, ITGB3BP, ITIH1, ITIH4, IVD, JCHAIN, JPT1, JUNB, KAZN, KCNJ8, KCNN2, KDELR3, KDM5B, KDM8, KHDC4, KHK, KIF20A, KIF2C, KIF4A, KLF9, KLHL2, KLHL23, KLKB1, KMO, KNTC1, KPNA2, KYNU, LAGE3, LAMC1, LANCL1, LAPTM4B, LBR, LCAT, LCN2, LECT2, LEPR, LGALS3, LGALS8, LGR5, LHX2, LIME1, LIPC, LIPG, LMNA, LONP2, LPA, LPCAT1, LPGAT1, LRRC1, LRRC59, LSM4, LUM, LY6E, LYRM4, LYVE1, MACROD1, MAD2L1, MAGEA3, MAGEA6, MAGED4B, MAGI1, MAN1C1, MAP4K4, MAPK1, MAPK9, MAPRE1, MARCKS, MARCO, MASP2, MAT1A, MBL2, MCM2, MCM3, MCM4, MCM5, MCM6, MCM7, MDK, ME1, MELK, MEP1A, METTL5, MFAP3L, MGLL, MID1IP1, MKI67, MMD, MME, MMP12, MMP9, MMUT, MOB4, MOSPD1, MPC1, MPDZ, MPZL1, MRC1, MRPL13, MRPL42, MRPL9, MRPS17, MS4A6A, MSH2, MSRA, MST1, MT1E, MT1F, MT1G, MT1H, MT1HL1, MT1M, MT1X, MT2A, MTHFD1, MTR, MTTP, MUC13, MXRA5, MYLK, MYO10, MYO5C, N4BP2L1, NAAA, NAP1L1, NAT1, NAT2, NCAPG, NDC80, NDRG1, NDRG2, NEB, NECAB3, NEDD4L, NEK2, NEK7, NELFE, NEU1, NME1, NMRK1, NNMT, NOL7, NOP56, NPC1, NPC1L1, NPM1, NPY1R, NQO1, NR0B2, NR1I2, NR1I3, NR3C2, NR4A1, NR4A2, NRAS, NSD2, NSUN6, NT5DC2, NTAQ1, NUP107, NUP133, NUP155, NUP205, NUP37, NUSAP1, OAT, ODC1, OGDHL, OLA1, OLFML3, ORMDL2, OTC, P4HA2, PAIP1, PAMR1, PARP1, PARP12, PBK, PBLD, PCK1, PCK2, PCLAF, PCNA, PCOLCE, PCOLCE2, PCSK6, PDCD2, PDGFA, PDGFC, PDGFRA, PDIA6, PDK4, PDLIM5, PDZK1IP1, PEA15, PEG10, PEMT, PER1, PFDN4, PFKFB1, PGM1, PHGDH, PHLDA1, PHLDA2, PIGC, PIK3R1, PIPOX, PIR, PKM, PLAAT3, PLAC8, PLCB1, PLEKHF2, PLG, PLGLB2, PLIN1, PLP2, PLPP3, PLPPR1, PLSCR4, PLVAP, PLXNC1, PNMA1, PNO1, PODXL, POGK, POLE2, POLR2K, POLR3C, PON1, PON3, PPARGC1A, PPP1R1A, PRC1, PRCC, PRELID3B, PRELP, PRG4, PRIM1, PRKAG2, PRKDC, PRMT3, PROC, PRODH, PRODH2, PROZ, PRP4K, PSD3, PSMB4, PSMD10, PSMD14, PSMD4, PSME3, PSPH, PTGIS, PTH1R, PTTG1, PUS7, PXMP2, PZP, QDPR, RAB17, RAB26, RAB29, RABIF, RACGAP1, RAD21, RAD51AP1, RALA, RAN, RAP2A, RBBP8, RBCK1, RBL2, RBM12, RBM3, RBM34, RBP1, RCAN1, RCL1, RCN2, RDH16, RDH5, REG3A, RETREG1, RFC1, RFC3, RFC4, RFX5, RGN, RGS5, RHEB, RHOB, RIDA, RMI1, RND3, RNF125, RNF187, ROBO1, RORA, RPN2, RPS21, RPS6KC1, RRAGD, RRM1, RRM2, RRP15, RRS1, RUNDC3B, S100A10, S100P, SAA1, SAA4, SAC3D1, SAE1, SARDH, SATB1, SCAMP3, SCNM1, SCP2, SCRIB, SDF2L1, SDS, SEC14L2, SEC23B, SELENBP1, SERPINA10, SERPINA4, SERPINB1, SERPINC1, SERPINE1, SERPINF2, SERPING1, SERPINI1, SF3B4, SFN, SGCE, SH3YL1, SHBG, SHMT1, SIGIRR, SIK1, SINHCAF, SKAP1, SLBP, SLC10A1, SLC12A4, SLC16A2, SLC16A4, SLC17A2, SLC17A3, SLC1A1, SLC1A2, SLC1A4, SLC22A1, SLC22A7, SLC23A2, SLC25A15, SLC27A2, SLC27A5, SLC28A1, SLC2A2, SLC35D1, SLC37A4, SLC38A2, SLC38A4, SLC38A6, SLC46A3, SLC47A1, SLC4A4, SLC6A12, SLC6A13, SLC6A16, SLC6A8, SLC7A1, SLCO1B1, SLCO1B3, SLCO2B1, SMAD6, SMARCA4, SMARCC1, SMC3, SMC4, SMYD3, SNRPB, SNRPD1, SNRPD2, SNRPE, SOBP, SOCS2, SORBS2, SORD, SORL1, SOX4, SOX5, SOX9, SPAG5, SPARC, SPATA6L, SPINK1, SPON2, SPP1, SPP2, SQLE, SQSTM1, SRD5A1, SRD5A2, SRI, SRPX, SSR1, SSR2, SSX1, ST3GAL6, STAB1, STAB2, STAM, STARD5, STEAP3, STIP1, STK17A, STK39, STMN1, SUB1, SUCO, SULT1A1, SULT1A2, SULT1C2, SULT1E1, SULT2A1, SUZ12, SYNCRIP, SYNE1, SYNJ2, SYPL1, TACC3, TACSTD2, TAF9, TARBP1, TASOR, TAT, TBC1D16, TBCE, TBXA2R, TCEAL9, TCIM, TDO2, TES, TF, TFPI, TFR2, TFRC, TKFC, TKT, TM4SF1, TMCO1, TMED3, TMEM106C, TMEM131L, TMEM38B, TMEM45A, TMEM47, TMEM97, TMPO, TNS2, TNXB, TOMM20, TOP2A, TOPBP1, TOX3, TP53BP2, TP53I3, TPD52, TPD52L1, TPGS2, TPRKB, TPX2, TRIB1, TRIM22, TRIM24, TRIM37, TRIP13, TSC22D3, TSKU, TTC13, TTC38, TTK, TTR, TUBA1B, TUBA1C, TUBB2A, TUBG1, TUFT1, TXNDC9, TXNIP, TXNRD1, TYMS, UBA2, UBAP2L, UBD, UBE2Q1, UBR5, UCHL5, UCK2, UGT1A4, UGT1A6, UGT2B15, UGT2B28, UPB1, USP1, UTP18, UTP25, UXS1, VBP1, VCAN, VIL1, VIPR1, VNN1, VNN2, VPS45, VPS72, VRK1, VSIG4, WASHC5, WDR12, XDH, XPOT, YWHAB, YWHAH, YWHAZ, ZBTB16, ZBTB20, ZC3H13, ZCCHC24, ZFP36, ZGPAT, ZWINT

Column: Table_1.XLS-Mas_liver-Gene_symbol
Caption: Roessler liver, Roessler liver 2, and Wurmbach liver, respectively (Figures 1A–D, Table 1, and **Supplementary Tables S1**)  The DEGs identified in each dataset  Click here for additional data file
Genes (542): ABAT, ABCA1, ABCA5, ABCC4, ABHD2, ABLIM3, ACACB, ACSL4, ACTA2, ADA2, ADAMDEC1, ADGRA3, ADGRG6, ADK, ADRA1A, AEBP1, AGL, AKAP9, AKR1B1, AKR1B10, ALB, ALDH1A1, ALDH6A1, ALPL, ANK3, ANPEP, ANXA1, ANXA2, ANXA4, APOBEC3G, APOF, APOL3, AQP1, AQP3, AR, ARHGDIB, ARHGEF3, ARL4C, ARMCX3, ASB13, ASGR1, ASPN, ATF5, ATG2B, ATP1B3, ATP2A2, BCR, BEX3, BICC1, BIRC3, BLNK, BLTP2, BLVRA, BMAL1, BTN3A2, C1QB, C1RL, C6, C7, C9, CALD1, CAPG, CASP1, CCDC69, CCL19, CCL20, CCL21, CCL5, CCN2, CD2, CD24, CD44, CD46, CD48, CD52, CD53, CD69, CD74, CDH11, CELF2, CFHR5, CLDN10, CLEC4M, COL14A1, COL15A1, COL1A1, COL1A2, COL3A1, COL4A1, COL4A2, COL5A2, COL6A3, CPE, CPEB3, CPN1, CPVL, CRELD2, CRIP1, CRP, CTBS, CTSC, CTSK, CTSS, CXCL10, CXCL11, CXCL13, CXCL2, CXCL6, CXCL8, CXCL9, CXCR4, CYP1B1, CYP2C18, CYP2C19, CYP3A4, CYP3A7-CYP3A51P, CYTIP, DCK, DCN, DDX60, DEFB1, DENND4A, DEPP1, DESI1, DHODH, DHRS2, DICER1, DKK3, DNAJB9, DNAJC12, DNAJC3, DPAGT1, DPP4, DPT, DPYSL2, DTX4, EDEM1, EFEMP1, EFHD1, EIF2AK3, ELOVL2, ELOVL6, EMP1, ENAH, ENPP1, ENPP2, EPCAM, EPHA3, ETNK1, EVI2A, EVI2B, EXPH5, F13A1, F3, FABP4, FABP5, FAP, FAS, FBLN5, FBN1, FCER1A, FCGR2A, FCN2, FCN3, FETUB, FGFR2, FGL2, FICD, FILIP1L, FMO5, FN1, FNDC4, FRZB, FZD5, FZD7, GALNT2, GAREM1, GAS1, GCH1, GCHFR, GEM, GFPT1, GJA1, GLIPR1, GLS, GLUL, GMNN, GNE, GOLIM4, GPC3, GPNMB, GPR171, GPR183, GPR88, GREM2, GSN, GSPT2, GSTA1, GYG2, GZMA, GZMK, H6PD, HAMP, HAO2, HBB, HLA-B, HLA-DMA, HLA-DMB, HLA-DPA1, HLA-DPB1, HLA-DQA1, HLA-DQB1, HLA-DRA, HLA-DRB1, HLA-F, HMGB2, HPGD, HPS5, HSP90B1, HSPA13, HSPB8, HYOU1, ID4, IDH2, IFI16, IFI27, IFI44, IFI44L, IFI6, IFIT1, IFIT3, IFNAR1, IGF1, IGFBP7, IGFLR1, IGLL5, IL1RAP, IL1RN, IL32, IL6ST, IL7R, IMPA2, INHBE, INTS5, INTS6, IQGAP1, ISG15, ITGA1, ITGA4, ITGBL1, ITIH4, ITK, ITM2A, JAG1, JCHAIN, KCNB1, KCND3, KCNJ16, KCNN2, KCTD12, KDM4B, KLHDC10, KLHL2, KRAS, KRT10, KRT23, LACTB2, LAMA2, LAPTM5, LBH, LBP, LCP2, LDHB, LDLR, LECT2, LGALS1, LGALS3, LGALS3BP, LGALS4, LHFPL6, LIPA, LIPG, LOXL1, LPA, LPAR6, LRIF1, LUM, LXN, LY96, LYZ, MAGT1, MAN1A2, MANEA, MANF, MAOA, MAP2K1, MARCKS, MASP2, MBNL3, MCFD2, MCL1, MDK, METAP2, MFAP3L, MFAP4, MGP, MLEC, MLIP, MMACHC, MME, MMP2, MMP7, MOCOS, MS4A4A, MT1F, MT1G, MT1H, MT1M, MT1X, MTHFD2, MTRR, MX1, MXRA7, MYH4, MYL9, MYOF, MYRIP, NACC2, NADK, NAMPT, NANS, NAP1L1, NAT2, NCOR1, NCOR2, NECTIN3, NFIL3, NIBAN1, NMT2, NPAS2, NPC1L1, NPL, NRBF2, NREP, NRTN, NUCB1, NUCB2, OAS1, OAS2, OASL, OTC, PAIP2B, PAPSS2, PC, PDGFD, PDGFRA, PDIA3, PDIA4, PDK4, PDLIM3, PECAM1, PEG3, PGCKA1, PGM3, PID1, PLA2G4C, PLA2G7, PLAAT3, PLAT, PLVAP, PLXNC1, PMP22, PNN, PODXL, POSTN, PPP1R1A, PPP1R3C, PPT1, PRG4, PRKAA1, PROX1, PRPS1, PRRG4, PSMB9, PTGDS, PTGER3, PTGER4, PTP4A2, PTPN3, PTPRC, PTPRF, PZP, RAB14, RAB27A, RAB29, RAB31, RAB33B, RABAC1, RAPGEF5, RARRES1, RFC5, RFX5, RGCC, RGS1, RGS10, RGS2, RGS5, RNASE1, RNASE6, RNASET2, ROBO1, RPL38, RPS4Y1, RSAD2, RSL1D1, RTP4, RWDD2B, S100A10, S100A11, S100A12, S100A6, S100A8, SALL1, SAMSN1, SCLY, SDF2L1, SDF4, SDHAF3, SEC16A, SEC23B, SEC24D, SEC61A1, SEL1L, SEL1L3, SERP1, SERPINA10, SERPINE2, SERPINF2, SH3BGRL, SH3YL1, SHMT2, SLAMF8, SLC10A1, SLC11A2, SLC16A7, SLC17A2, SLC17A4, SLC1A1, SLC1A3, SLC1A4, SLC22A3, SLC25A16, SLC2A10, SLC33A1, SLC38A6, SLC39A14, SLC43A3, SLC44A1, SLC5A6, SLC67A2, SLCO1B3, SLCO4C1, SLITRK3, SMPD1, SNAI2, SORBS1, SOX4, SOX9, SPARC, SPARCL1, SPEN, SPINK1, SPINT2, SPP1, SPP2, SREBF1, SRGN, SRPRB, SRSF11, ST3GAL6, STARD5, STAT1, STAT3, STEAP1, STEAP3, STMN2, SULF1, SWAP70, SYNE2, TACSTD2, TAGLN, TBC1D8B, TBC1D9, TBL1X, TCEA2, TCF4, TGFBI, THADA, THBS1, THBS2, TIMP3, TJP2, TM4SF1, TM4SF4, TMEM97, TMSB10, TNFAIP8, TNFRSF21, TNFSF10, TPM1, TPM2, TPM4, TPST1, TRAM2, TRIB3, TRIM22, TSC22D3, TSPAN13, TSPAN8, TTPAL, TUBA1A, TUSC3, TXNIP, TYMS, TYROBP, UCP2, UFL1, UTP25, VAMP3, VCAN, VIM, VWF, WASL, WIPF1, XPOT, YARS1, YWHAZ, ZCCHC14, ZCCHC24, ZFAND5, ZNF652, ZNF83

Column: fgene-11-00814.nxml--Genes
Caption: Finally, five genes SPP1, COL1A2, IGF1, LGALS3, and LPA were selected (Figure 3A and **Table 5**)  Top 10 most degree values and betweenness centrality hub genes between HCC and normal samplesSPP1COL1A2IGF1SOX9COL4A2LPALGALS3C9SERPINA10ROBO1
Genes (10): COL1A2, CYP2C19, GMNN, IGF1, LGALS3, LPA, MDK, SPP1, STEAP3, TYMS

Column: fgene-11-00814.nxml--Genes_1
Genes (10): C9, COL1A2, COL4A2, IGF1, LGALS3, LPA, ROBO1, SERPINA10, SOX9, SPP1
